Gene lists read by software from the paper's tables and supplementary files (Rummagene). Names were converted to human gene symbols, whatever the organism studied; row order is not kept.

Genes (23): CCNA2, CCND1, CNNM2, CSF2, CXCL10, CXCL8, CXCR2, GADD45A, GATA3, IFNG, IFNGR2, IL10, IL12A, IL12B, IL15, IL18, IL2, IL6R, KIR2DL4, KIR3DL2, NFKB1, RASSF1, TNFRSF1B
Column: v1.xml-Table_III-Pathway_gene

Paper: PMC4040534
